Paper: PMC7779202
Gene lists read by software from the paper's tables and supplementary files (Rummagene). Names were converted to human gene symbols, whatever the organism studied; row order is not kept.

Column: TCA-12-40-s001.docx-1-Genes_with_NE-High_Signatures
Caption: Data regarding the clinicopathological characteristics, treatment history (**Supplementary Table S1**)  Table S1 Supporting Information  Click here for additional data file
Genes (25): CRMP1, RTN1, KIF5C, TFF3, BSN, TLCD3B, SYN1, KIF1A, CHGA, SEZ6, TAGLN3, TMSB15A, INSM1, SYT11, SYT4, SCG3, SYP, TMSB15B, CELF3, BEX1, RUNDC3A, CHGB, MYT1, SH3GL2, ASCL1

Column: TCA-12-40-s001.docx-1-Genes_with_NE-Low_Signatures
Caption: Data regarding the clinicopathological characteristics, treatment history (**Supplementary Table S1**)  Table S1 Supporting Information  Click here for additional data file
Genes (25): EPHA2, TGFBI, S100A10, CAV1, IFITM2, MYOF, S100A16, YAP1, ANXA1, CCND1, TACSTD2, CCN1, AHNAK, SLC16A5, CAV2, EMP1, ABCC3, PLAU, RAB27B, ARHGDIB, LGALS3, PTGES, ITGB4, IFITM3, TGFBR2
